Gene lists read by software from the paper's tables and supplementary files (Rummagene). Names were converted to human gene symbols, whatever the organism studied; row order is not kept.

Genes (6): PARP16, PARP11, PARP14, PARP3, TIPARP, PARP10
Column: cancers-17-04011.nxml-Table_1-Target

Paper: PMC12731758
